Paper: PMC9986671 (part 1 of 57)
Source: Rummagene, which extracts columns of genes from supplementary tables. Genes are given as human symbols even where the study used another organism, and not in the table's order.

Column: 41598_2023_30892_MOESM4_ESM.xlsx-GSE5281-name
Caption: 5. Further, analysis of kinases involved shows CDKs, MAPKs, ERK, DNAPK ATR/ATM, etc. (Supplementary **4**)  Supplementary Information 4
Genes (93): ABL1 ABL2 AKT1 AKT2 ATM ATR AURKB BRD2 CAMK4 CCND1 CDK1 CDK2 CDK3 CDK4 CDK5 CDK6 CDK7 CDK8 CDK9 CDKN1B CHEK1 CHEK2 CHUK CSNK1A1 CSNK1E CSNK2A1 CSNK2A2 DYRK2 EGFR EIF2AK2 EPHA8 EPHB3 FOXO3 GSK3A GSK3B HASPIN HIPK2 HSPB8 JAK2 LYN MAP2K1 MAP2K2 MAP2K3 MAP3K20 MAP3K8 MAP4K4 MAPK1 MAPK10 MAPK11 MAPK12 MAPK14 MAPK3 MAPK8 MAPK9 MELK MOK MTOR PAK2 PBK PCNA PDK2 PIKFYVE PIM1 PLK3 PRKAA1 PRKAA2 PRKAB1 PRKACA PRKCA PRKCB PRKCD PRKCZ PRKD1 PRKDC RAD17 RAF1 RET RPS6KA1 RPS6KA2 RPS6KA3 RPS6KA4 RPS6KA5 SRC STK11 STK3 STRADA TGFBR2 TGM2 TLK1 TNK2 TRIM33 VRK1 WRNIP1

Column: 41598_2023_30892_MOESM4_ESM.xlsx-GSE36980-name
Caption: 5. Further, analysis of kinases involved shows CDKs, MAPKs, ERK, DNAPK ATR/ATM, etc. (Supplementary **4**)  Supplementary Information 4
Genes (101): ABL1 AKT1 ATM ATR AURKA AURKB BMPR1B BORA BRD2 CAMK2A CAMK2D CAMK4 CCND1 CDK1 CDK2 CDK3 CDK4 CDK5 CDK6 CDK7 CDK8 CDK9 CDKN1B CHEK1 CHEK2 CHUK CSNK1A1 CSNK1E CSNK2A1 CSNK2A2 DYRK1B DYRK2 EGFR EPHA8 EPHB3 FOXO3 GSK3A GSK3B HASPIN HIPK1 HIPK2 IKBKE JAK2 LYN MAP2K1 MAP2K3 MAP3K20 MAP3K7 MAP3K8 MAP4K4 MAPK1 MAPK10 MAPK11 MAPK12 MAPK14 MAPK3 MAPK8 MAPK9 MAPKAPK2 MELK MOK PAK1 PAK2 PBK PCNA PIKFYVE PIM1 PKD1 PKMYT1 PKN1 PLK2 PLK3 PRKAA1 PRKAB1 PRKACA PRKCA PRKCB PRKCD PRKCE PRKCZ PRKD1 PRKDC RAD17 RAF1 RET RPS6KA1 RPS6KA2 RPS6KA3 RPS6KA4 RPS6KA5 SRC STK3 STRADA TGFBR2 TGM2 TLK1 TNK2 TRIM33 UHMK1 VRK1 WRNIP1

Column: 41598_2023_30892_MOESM4_ESM.xlsx-GSE36980-enrichedSubstrates
Caption: 5. Further, analysis of kinases involved shows CDKs, MAPKs, ERK, DNAPK ATR/ATM, etc. (Supplementary **4**)  Supplementary Information 4
Genes (32): ABL1 AKT1 ATF1 ATF2 ATR BRCA1 CCND1 CDK2 CDK4 CEBPB CREB1 DAXX GLI2 H3C1 HDAC4 HDAC5 JUN KAT5 MAPK1 MAPK3 MYC NPM1 PLK1 POU2F1 PRKG1 RB1 RELA SMAD2 SMAD3 SMAD4 SMARCA4 YY1

Column: 41598_2023_30892_MOESM4_ESM.xlsx-GSE36980-Unnamed_5
Caption: 5. Further, analysis of kinases involved shows CDKs, MAPKs, ERK, DNAPK ATR/ATM, etc. (Supplementary **4**)  Supplementary Information 4
Genes (39): ABL1 AKT1 ATF2 ATM BRCA1 BTRC CCND1 CEBPA CEBPB CREB1 CSNK2A1 CTBP1 GLI2 H3C1 H4C1 HDAC2 HDAC5 JUN JUNB KAT5 MAPK1 MAPK3 MECP2 MYC NPM1 PIAS4 PLK1 POU2F1 RB1 RBL2 RELA SKP2 SMAD1 SMAD2 SMAD3 SMAD4 SMARCA4 UBTF YY1

Column: 41598_2023_30892_MOESM4_ESM.xlsx-GSE36980-Unnamed_6
Caption: 5. Further, analysis of kinases involved shows CDKs, MAPKs, ERK, DNAPK ATR/ATM, etc. (Supplementary **4**)  Supplementary Information 4
Genes (34): ABL1 AKT1 ATF2 ATM BTRC CCND1 CDKN2A CEBPB CREB1 CSNK2B CTBP1 H3C1 HDAC4 HDAC5 JUN JUNB KAT5 MAPK1 MAPK3 MAX MECP2 MYC NFE2L2 NPM1 PLK1 POU2F1 RELA SKP2 SMAD1 SMAD2 SMAD3 SMAD4 SP1 SUB1

Column: 41598_2023_30892_MOESM4_ESM.xlsx-GSE36980-Unnamed_7
Caption: 5. Further, analysis of kinases involved shows CDKs, MAPKs, ERK, DNAPK ATR/ATM, etc. (Supplementary **4**)  Supplementary Information 4
Genes (35): ABL1 AKT1 ATM CDK2 CDKN2A CEBPA CEBPB CREB1 CSNK2A1 CSNK2B CTBP1 DAXX EZH2 GLI2 H3C1 HDAC5 JUN JUNB MAPK1 MAPK3 MYC NFE2L2 PLK1 POU2F1 PPP1CA RBL2 RELA SKP2 SMAD1 SMAD2 SMAD4 SMARCA4 SP1 SP3 TFAP2A

Column: 41598_2023_30892_MOESM4_ESM.xlsx-GSE36980-Unnamed_8
Caption: 5. Further, analysis of kinases involved shows CDKs, MAPKs, ERK, DNAPK ATR/ATM, etc. (Supplementary **4**)  Supplementary Information 4
Genes (33): ABL1 AKT1 ATM ATR CDK4 CEBPB CREB1 CSNK2A1 CSNK2B EZH2 H3C1 HDAC5 JUN JUNB JUND MAPK1 MAPK3 MYC NFE2L2 NPM1 NRF1 PLK1 PRKG1 RELA SKP2 SMAD1 SMAD2 SMAD3 SMARCA4 SP1 SP3 TFAP2A YY1

Column: 41598_2023_30892_MOESM4_ESM.xlsx-GSE36980-Unnamed_9
Caption: 5. Further, analysis of kinases involved shows CDKs, MAPKs, ERK, DNAPK ATR/ATM, etc. (Supplementary **4**)  Supplementary Information 4
Genes (24): ABL1 ATM BRCA1 CCND1 CDK2 CDK4 CSNK2A1 CSNK2B H4C1 HDAC5 JUN JUND MAPK3 MAX PLK1 POU2F1 RB1 RBL2 SMAD1 SMAD2 SMAD3 SMARCA4 SP1 SUB1

Column: 41598_2023_30892_MOESM4_ESM.xlsx-GSE36980-Unnamed_10
Caption: 5. Further, analysis of kinases involved shows CDKs, MAPKs, ERK, DNAPK ATR/ATM, etc. (Supplementary **4**)  Supplementary Information 4
Genes (23): ABL1 BRCA1 CCND1 CDK4 CDKN2A CREB1 CSNK2B EZH2 GLI2 HDAC5 JUN MAPK1 MECP2 MYC PLK1 RB1 RELA SMAD2 SMAD4 SMARCA4 SP3 TFAP2A XRCC5

Column: 41598_2023_30892_MOESM4_ESM.xlsx-GSE36980-Unnamed_11
Caption: 5. Further, analysis of kinases involved shows CDKs, MAPKs, ERK, DNAPK ATR/ATM, etc. (Supplementary **4**)  Supplementary Information 4
Genes (23): ABL1 ATM BRCA1 CCND1 CDK2 CDK4 JUN JUNB JUND KAT2B MAPK3 MYC NFE2L2 NPM1 PLK1 POU2F1 PPP1CA RBL2 RELA REST SMAD4 SUMO1 YY1

Column: 41598_2023_30892_MOESM4_ESM.xlsx-GSE36980-Unnamed_12
Caption: 5. Further, analysis of kinases involved shows CDKs, MAPKs, ERK, DNAPK ATR/ATM, etc. (Supplementary **4**)  Supplementary Information 4
Genes (21): ATM ATR BRCA1 CDKN2A CEBPB CREB1 CSNK2B EZH2 GLI2 JUNB JUND MAX PAX6 PLK1 REST SMAD2 SMAD3 SMARCA4 TERF2 TFAP2A XRCC5

Column: 41598_2023_30892_MOESM4_ESM.xlsx-GSE36980-Unnamed_13
Caption: 5. Further, analysis of kinases involved shows CDKs, MAPKs, ERK, DNAPK ATR/ATM, etc. (Supplementary **4**)  Supplementary Information 4
Genes (20): ABL1 BRCA1 CCND1 CDK4 CDKN2A CEBPB CREB1 EZH2 GLI2 JUND PLK1 PRMT1 RCOR1 SMAD3 SMAD4 SMARCA4 SP1 SUMO1 TERF2 XRCC5

Column: 41598_2023_30892_MOESM4_ESM.xlsx-GSE36980-Unnamed_14
Caption: 5. Further, analysis of kinases involved shows CDKs, MAPKs, ERK, DNAPK ATR/ATM, etc. (Supplementary **4**)  Supplementary Information 4
Genes (17): ATM BRCA1 CDKN2A CREB1 CSNK2B HDAC2 HDAC4 HDAC5 LEF1 NPM1 PPP1CA RELA SMAD1 SMAD3 SMARCA4 SP1 TERF2

Column: 41598_2023_30892_MOESM4_ESM.xlsx-GSE36980-Unnamed_15
Caption: 5. Further, analysis of kinases involved shows CDKs, MAPKs, ERK, DNAPK ATR/ATM, etc. (Supplementary **4**)  Supplementary Information 4
Genes (13): ABL1 BRCA1 CDK2 CDK4 CDKN2A CEBPB HDAC4 MAPK1 NFE2L2 RELA SP1 UBTF XRCC5

Column: 41598_2023_30892_MOESM4_ESM.xlsx-GSE36980-Unnamed_16
Caption: 5. Further, analysis of kinases involved shows CDKs, MAPKs, ERK, DNAPK ATR/ATM, etc. (Supplementary **4**)  Supplementary Information 4
Genes (15): ABL1 ATR BRCA1 CDK2 CDK4 CEBPA CEBPB HDAC4 LEF1 NPM1 RBL2 RELA SMAD4 SMARCA4 SP1

Column: 41598_2023_30892_MOESM4_ESM.xlsx-GSE36980-Unnamed_17
Caption: 5. Further, analysis of kinases involved shows CDKs, MAPKs, ERK, DNAPK ATR/ATM, etc. (Supplementary **4**)  Supplementary Information 4
Genes (16): BRCA1 CCND1 CDK2 CDK4 CEBPB CREB1 HDAC2 MAPK1 NPM1 PRKG1 RELA SMAD3 SMAD4 SP3 SUMO1 YY1

Column: 41598_2023_30892_MOESM4_ESM.xlsx-GSE36980-Unnamed_18
Caption: 5. Further, analysis of kinases involved shows CDKs, MAPKs, ERK, DNAPK ATR/ATM, etc. (Supplementary **4**)  Supplementary Information 4
Genes (12): ABL1 CEBPB KAT5 MAPK3 MAX PPP1CA RB1 RBL2 RELA SMAD3 SP1 UBTF

Column: 41598_2023_30892_MOESM4_ESM.xlsx-GSE36980-Unnamed_19
Caption: 5. Further, analysis of kinases involved shows CDKs, MAPKs, ERK, DNAPK ATR/ATM, etc. (Supplementary **4**)  Supplementary Information 4
Genes (11): CCND1 CDK2 CEBPA CREB1 GABPA H3C1 MYC NPM1 RBL2 SP1 UBTF

Column: 41598_2023_30892_MOESM4_ESM.xlsx-GSE36980-Unnamed_20
Caption: 5. Further, analysis of kinases involved shows CDKs, MAPKs, ERK, DNAPK ATR/ATM, etc. (Supplementary **4**)  Supplementary Information 4
Genes (11): ATM CEBPB CREB1 JUNB MAPK1 POU2F1 PPP1CA RBL1 RBL2 SP3 SUMO1

Column: 41598_2023_30892_MOESM4_ESM.xlsx-GSE36980-Unnamed_21
Caption: 5. Further, analysis of kinases involved shows CDKs, MAPKs, ERK, DNAPK ATR/ATM, etc. (Supplementary **4**)  Supplementary Information 4
Genes (11): CCND1 CEBPA JUND LEF1 MAPK1 MAPK3 RBL1 RBL2 REST SMAD3 UBTF

Column: 41598_2023_30892_MOESM4_ESM.xlsx-GSE36980-Unnamed_22
Caption: 5. Further, analysis of kinases involved shows CDKs, MAPKs, ERK, DNAPK ATR/ATM, etc. (Supplementary **4**)  Supplementary Information 4
Genes (9): CEBPA CEBPB EED MAPK1 PLK1 RBL1 RBL2 TAF1 TFAP2A

Column: 41598_2023_30892_MOESM4_ESM.xlsx-GSE36980-Unnamed_23
Caption: 5. Further, analysis of kinases involved shows CDKs, MAPKs, ERK, DNAPK ATR/ATM, etc. (Supplementary **4**)  Supplementary Information 4
Genes (8): CDKN2A CEBPB CREB1 DAXX HDAC4 MAPK1 RB1 TERF2

Column: 41598_2023_30892_MOESM4_ESM.xlsx-GSE36980-Unnamed_24
Caption: 5. Further, analysis of kinases involved shows CDKs, MAPKs, ERK, DNAPK ATR/ATM, etc. (Supplementary **4**)  Supplementary Information 4
Genes (8): CDKN2A DAXX EZH2 HDAC2 MYC PPP1CA RB1 SKP2

Column: 41598_2023_30892_MOESM4_ESM.xlsx-GSE36980-Unnamed_25
Caption: 5. Further, analysis of kinases involved shows CDKs, MAPKs, ERK, DNAPK ATR/ATM, etc. (Supplementary **4**)  Supplementary Information 4
Genes (7): CDK4 EZH2 H3C1 JUNB MYC NFE2L2 RBBP4

Column: 41598_2023_30892_MOESM4_ESM.xlsx-GSE36980-Unnamed_26
Caption: 5. Further, analysis of kinases involved shows CDKs, MAPKs, ERK, DNAPK ATR/ATM, etc. (Supplementary **4**)  Supplementary Information 4
Genes (6): BRCA1 CDK2 JUNB JUND TAF1 YY1

Column: 41598_2023_30892_MOESM4_ESM.xlsx-GSE36980-Unnamed_27
Caption: 5. Further, analysis of kinases involved shows CDKs, MAPKs, ERK, DNAPK ATR/ATM, etc. (Supplementary **4**)  Supplementary Information 4
Genes (6): CEBPA JUND NFE2L2 NPM1 PLK1 RELA

Column: 41598_2023_30892_MOESM4_ESM.xlsx-GSE36980-Unnamed_28
Caption: 5. Further, analysis of kinases involved shows CDKs, MAPKs, ERK, DNAPK ATR/ATM, etc. (Supplementary **4**)  Supplementary Information 4
Genes (5): CCND1 CDKN2A CEBPB PLK1 SUMO1

Column: 41598_2023_30892_MOESM4_ESM.xlsx-GSE36980-Unnamed_29
Caption: 5. Further, analysis of kinases involved shows CDKs, MAPKs, ERK, DNAPK ATR/ATM, etc. (Supplementary **4**)  Supplementary Information 4
Genes (6): ABL1 CREB1 RBBP4 SMAD2 TERF2 XRCC5

Column: 41598_2023_30892_MOESM4_ESM.xlsx-GSE36980-Unnamed_30
Caption: 5. Further, analysis of kinases involved shows CDKs, MAPKs, ERK, DNAPK ATR/ATM, etc. (Supplementary **4**)  Supplementary Information 4
Genes (6): CDK4 CDKN2A KAT5 RCOR1 SMAD1 TAF1

Column: 41598_2023_30892_MOESM4_ESM.xlsx-GSE36980-Unnamed_31
Caption: 5. Further, analysis of kinases involved shows CDKs, MAPKs, ERK, DNAPK ATR/ATM, etc. (Supplementary **4**)  Supplementary Information 4
Genes (6): ABL1 BRCA1 CDK2 RB1 SKP2 SMAD4

Column: 41598_2023_30892_MOESM4_ESM.xlsx-GSE36980-Unnamed_32
Caption: 5. Further, analysis of kinases involved shows CDKs, MAPKs, ERK, DNAPK ATR/ATM, etc. (Supplementary **4**)  Supplementary Information 4
Genes (6): CDK4 CEBPA H3C1 MYC NPM1 SMAD3

Column: 41598_2023_30892_MOESM4_ESM.xlsx-GSE36980-Unnamed_33
Caption: 5. Further, analysis of kinases involved shows CDKs, MAPKs, ERK, DNAPK ATR/ATM, etc. (Supplementary **4**)  Supplementary Information 4
Genes (6): ATR CDK2 CEBPB JUNB PPP1CA RBL2

Column: 41598_2023_30892_MOESM4_ESM.xlsx-GSE36980-Unnamed_34
Caption: 5. Further, analysis of kinases involved shows CDKs, MAPKs, ERK, DNAPK ATR/ATM, etc. (Supplementary **4**)  Supplementary Information 4
Genes (6): CCND1 HDAC2 JUND MAPK1 SMAD4 UBTF

Column: 41598_2023_30892_MOESM4_ESM.xlsx-GSE36980-Unnamed_35
Caption: 5. Further, analysis of kinases involved shows CDKs, MAPKs, ERK, DNAPK ATR/ATM, etc. (Supplementary **4**)  Supplementary Information 4
Genes (5): ABL1 CEBPB RBBP4 SMAD3 TAF4

Column: 41598_2023_30892_MOESM4_ESM.xlsx-GSE36980-Unnamed_36
Caption: 5. Further, analysis of kinases involved shows CDKs, MAPKs, ERK, DNAPK ATR/ATM, etc. (Supplementary **4**)  Supplementary Information 4
Genes (5): CDK4 HDAC2 KAT5 RBL2 TAF1

Column: 41598_2023_30892_MOESM4_ESM.xlsx-GSE36980-Unnamed_37
Caption: 5. Further, analysis of kinases involved shows CDKs, MAPKs, ERK, DNAPK ATR/ATM, etc. (Supplementary **4**)  Supplementary Information 4
Genes (5): CDK2 LEF1 RB1 RBBP4 SKP2

Column: 41598_2023_30892_MOESM4_ESM.xlsx-GSE36980-Unnamed_38
Caption: 5. Further, analysis of kinases involved shows CDKs, MAPKs, ERK, DNAPK ATR/ATM, etc. (Supplementary **4**)  Supplementary Information 4
Genes (5): ATM ATR MAPK1 MYC RBBP4

Column: 41598_2023_30892_MOESM4_ESM.xlsx-GSE44770-name
Caption: 5. Further, analysis of kinases involved shows CDKs, MAPKs, ERK, DNAPK ATR/ATM, etc. (Supplementary **4**)  Supplementary Information 4
Genes (88): ABL1 AKT1 AKT2 ATM ATR AURKA AXL BTK CAMK2A CAMK2D CAMK4 CDK1 CDK2 CDK3 CDK4 CDK5 CDK6 CDK7 CDK8 CHEK1 CHEK2 CHUK CSNK1E CSNK2A1 CSNK2A2 DYRK1A DYRK1B DYRK2 DYRK3 EGFR EIF2AK2 ERBB2 FER FOXO3 FYN GSK3A GSK3B HIPK2 IKBKB IKBKE INSR JAK2 LATS1 LYN MAP2K1 MAP2K4 MAP3K14 MAP3K7 MAP3K8 MAPK1 MAPK11 MAPK14 MAPK3 MAPK7 MAPK8 MAPK9 MARK2 MARK4 MERTK NLK PIKFYVE PKD1 PKMYT1 PRKAA1 PRKACA PRKCA PRKCB PRKCD PRKCH PRKCI PRKCZ PRKD1 PRKDC RAF1 RET RPS6KA1 RPS6KA2 RPS6KA3 RPS6KA4 RPS6KA5 RPS6KB1 SGK1 SRC TBK1 TEC TGFBR2 TNK2 TSSK4

Column: 41598_2023_30892_MOESM4_ESM.xlsx-GSE44770-enrichedSubstrates
Caption: 5. Further, analysis of kinases involved shows CDKs, MAPKs, ERK, DNAPK ATR/ATM, etc. (Supplementary **4**)  Supplementary Information 4
Genes (36): AKT1 AR CCND1 CEBPB CREB1 CREM CSNK2A1 DAXX ETS1 FBXW7 FOS GATA2 GSK3A GSK3B HDAC4 HDAC5 JUN KAT5 MAPK1 MAPK8 NCOR2 PRKG1 RB1 RELA RUNX1 SIRT1 SMAD3 SMARCA4 SMARCC1 SPI1 SPIB STAT3 TLE1 UBTF VAV1 YAP1

Column: 41598_2023_30892_MOESM4_ESM.xlsx-GSE44770-Unnamed_5
Caption: 5. Further, analysis of kinases involved shows CDKs, MAPKs, ERK, DNAPK ATR/ATM, etc. (Supplementary **4**)  Supplementary Information 4
Genes (39): AKT1 AR BTRC CCND1 CDK1 CEBPA CREB1 CREM CSNK2A1 DAXX ETS1 FBXW7 FOS GSK3A GSK3B HDAC2 HDAC4 HDAC5 JUN KAT5 MAPK1 MAPK8 MED1 NCOR2 NFE2L2 RARA RELA RUNX1 SIAH2 SIRT1 SMAD3 SMARCA4 SMARCC1 SP1 SPI1 SPIB STAT3 VAV1 YY1

Column: 41598_2023_30892_MOESM4_ESM.xlsx-GSE44770-Unnamed_6
Caption: 5. Further, analysis of kinases involved shows CDKs, MAPKs, ERK, DNAPK ATR/ATM, etc. (Supplementary **4**)  Supplementary Information 4
Genes (40): AKT1 AR BTRC CCND1 CCNE1 CDK1 CEBPB CREB1 CREM CSNK2A1 DAXX DDB2 EZH2 FOS GATA2 GSK3A GSK3B HDAC5 JUN KAT5 MAPK1 MAPK8 MED1 NCOR2 NFE2L2 NONO PML RARA RELA RUNX1 SMARCA4 SP1 SPIB STAT3 STUB1 TCF20 TLE1 VAV1 WDR77 YAP1

Column: 41598_2023_30892_MOESM4_ESM.xlsx-GSE44770-Unnamed_7
Caption: 5. Further, analysis of kinases involved shows CDKs, MAPKs, ERK, DNAPK ATR/ATM, etc. (Supplementary **4**)  Supplementary Information 4
Genes (34): AKT1 AR CCND1 CCNE1 CDK1 CREB1 CREM CSNK2A1 DAXX EZH2 FOS GATA1 GATA2 GSK3A GSK3B HDAC2 HSPA1A JUN KAT5 MAPK1 MAPK8 NCOR1 NCOR2 PML PPP1CA PRKG1 RARA RELA RUNX1 SKI SP1 STAT3 TAL1 YAP1

Column: 41598_2023_30892_MOESM4_ESM.xlsx-GSE44770-Unnamed_8
Caption: 5. Further, analysis of kinases involved shows CDKs, MAPKs, ERK, DNAPK ATR/ATM, etc. (Supplementary **4**)  Supplementary Information 4
Genes (26): AR CCNE1 CDK1 CEBPA CEBPB CREB1 CREM EZH2 FOS GATA1 HDAC5 HSPA1A JUN MAPK1 MAPK8 NCOR2 NFE2L2 PRMT1 RELA SIRT1 SMAD3 SMARCA4 SMARCC1 SP1 STAT3 VAV1

Column: 41598_2023_30892_MOESM4_ESM.xlsx-GSE44770-Unnamed_9
Caption: 5. Further, analysis of kinases involved shows CDKs, MAPKs, ERK, DNAPK ATR/ATM, etc. (Supplementary **4**)  Supplementary Information 4
Genes (24): CCND1 CDK1 CEBPB CREM EZH2 FOS GATA1 HDAC3 HSPA1A JUN KAT2B MAPK1 MAPK8 NCOR1 NCOR2 RARA RELA SIAH2 SMAD3 SMARCA4 SMARCC1 SP1 STAT3 VAV1

Column: 41598_2023_30892_MOESM4_ESM.xlsx-GSE44770-Unnamed_10
Caption: 5. Further, analysis of kinases involved shows CDKs, MAPKs, ERK, DNAPK ATR/ATM, etc. (Supplementary **4**)  Supplementary Information 4
Genes (22): CDK1 EZH2 FBXW7 FOS HDAC5 JUN NCOR2 PPP1CA RNF4 SIN3A SIRT1 SMAD3 SMARCA4 SP1 STAT3 SUMO1 SUZ12 TAL1 UBTF VAV1 YY1 ZBTB16

Column: 41598_2023_30892_MOESM4_ESM.xlsx-GSE44770-Unnamed_11
Caption: 5. Further, analysis of kinases involved shows CDKs, MAPKs, ERK, DNAPK ATR/ATM, etc. (Supplementary **4**)  Supplementary Information 4
Genes (17): CCND1 CDK1 CREM EZH2 FOS GSK3B MAPK8 NCOR1 RARA RELA REST SIN3A SP1 STAT3 STUB1 SUMO1 YAP1

Column: 41598_2023_30892_MOESM4_ESM.xlsx-GSE44770-Unnamed_12
Caption: 5. Further, analysis of kinases involved shows CDKs, MAPKs, ERK, DNAPK ATR/ATM, etc. (Supplementary **4**)  Supplementary Information 4
Genes (20): CCND1 CDK1 CEBPB CREM ETS1 FOS GSK3A MAPK1 NCOR1 NCOR2 NFE2L2 RELA SIRT1 SMAD3 SP1 UBTF VAV1 WDR77 YAP1 YY1

Column: 41598_2023_30892_MOESM4_ESM.xlsx-GSE44770-Unnamed_13
Caption: 5. Further, analysis of kinases involved shows CDKs, MAPKs, ERK, DNAPK ATR/ATM, etc. (Supplementary **4**)  Supplementary Information 4
Genes (17): CCND1 CDK1 CEBPA CREB1 FOS HDAC2 HDAC4 NCOR2 RELA REST RUNX1 SMARCA4 SP1 STAT3 STUB1 TAL1 TLE1

Column: 41598_2023_30892_MOESM4_ESM.xlsx-GSE44770-Unnamed_14
Caption: 5. Further, analysis of kinases involved shows CDKs, MAPKs, ERK, DNAPK ATR/ATM, etc. (Supplementary **4**)  Supplementary Information 4
Genes (17): CCND1 CCNE1 CEBPB CREM GSK3B NCOR1 NCOR2 NFE2L2 RARA RELA SMAD3 SP1 STAT3 USP7 VAV1 YAP1 YY1

Column: 41598_2023_30892_MOESM4_ESM.xlsx-GSE44770-Unnamed_15
Caption: 5. Further, analysis of kinases involved shows CDKs, MAPKs, ERK, DNAPK ATR/ATM, etc. (Supplementary **4**)  Supplementary Information 4
Genes (16): CCND1 CCNE1 CDK1 CREM ETS1 GSK3A GSK3B HDAC4 NCOR1 RELA SP1 STAT3 STUB1 TAL1 TLE1 YAP1

Column: 41598_2023_30892_MOESM4_ESM.xlsx-GSE44770-Unnamed_16
Caption: 5. Further, analysis of kinases involved shows CDKs, MAPKs, ERK, DNAPK ATR/ATM, etc. (Supplementary **4**)  Supplementary Information 4
Genes (17): CCND1 CCNE1 CDK1 CEBPB CREM FBXW7 GSK3A HDAC4 NFE2L2 PPP1CA SIN3A SMAD3 SMARCC1 STAT3 SUMO1 TLE1 UBTF

Column: 41598_2023_30892_MOESM4_ESM.xlsx-GSE44770-Unnamed_17
Caption: 5. Further, analysis of kinases involved shows CDKs, MAPKs, ERK, DNAPK ATR/ATM, etc. (Supplementary **4**)  Supplementary Information 4
Genes (15): CCNE1 CEBPB CREB1 FBXW7 GADD45GIP1 GSK3B HDAC4 MAPK1 PPP1CA RELA SIN3A SMARCA4 SP1 SUMO1 ZBTB16

Column: 41598_2023_30892_MOESM4_ESM.xlsx-GSE44770-Unnamed_18
Caption: 5. Further, analysis of kinases involved shows CDKs, MAPKs, ERK, DNAPK ATR/ATM, etc. (Supplementary **4**)  Supplementary Information 4
Genes (13): CDK1 CEBPA CREM GSK3B HDAC2 MAPK1 MAPK8 RB1 RELA SIN3A SKI STUB1 YAP1

Column: 41598_2023_30892_MOESM4_ESM.xlsx-GSE44770-Unnamed_19
Caption: 5. Further, analysis of kinases involved shows CDKs, MAPKs, ERK, DNAPK ATR/ATM, etc. (Supplementary **4**)  Supplementary Information 4
Genes (11): CEBPB GSK3A MAPK8 NCOR2 PML RELA SMAD3 SMARCC1 STUB1 TLE5 UBTF

Column: 41598_2023_30892_MOESM4_ESM.xlsx-GSE44770-Unnamed_20
Caption: 5. Further, analysis of kinases involved shows CDKs, MAPKs, ERK, DNAPK ATR/ATM, etc. (Supplementary **4**)  Supplementary Information 4
Genes (11): CEBPA HDAC4 KAT5 NCOR1 NCOR2 PML PPP1CA RB1 SMARCA4 SP1 STAT3

Column: 41598_2023_30892_MOESM4_ESM.xlsx-GSE44770-Unnamed_21
Caption: 5. Further, analysis of kinases involved shows CDKs, MAPKs, ERK, DNAPK ATR/ATM, etc. (Supplementary **4**)  Supplementary Information 4
Genes (11): CCND1 CDK1 CEBPB GSK3B HDAC2 KAT5 NCOR1 NCOR2 NONO RELA TLE1

Column: 41598_2023_30892_MOESM4_ESM.xlsx-GSE44770-Unnamed_22
Caption: 5. Further, analysis of kinases involved shows CDKs, MAPKs, ERK, DNAPK ATR/ATM, etc. (Supplementary **4**)  Supplementary Information 4
Genes (10): CCNE1 CDK1 GSK3A GSK3B HDAC3 MAPK8 NCOR1 PML PPP1CA TAL1

Column: 41598_2023_30892_MOESM4_ESM.xlsx-GSE44770-Unnamed_23
Caption: 5. Further, analysis of kinases involved shows CDKs, MAPKs, ERK, DNAPK ATR/ATM, etc. (Supplementary **4**)  Supplementary Information 4
Genes (10): AHR CCND1 CREB1 GSK3B MAPK1 RARA RBBP4 RUNX1 SIN3A UBTF

Column: 41598_2023_30892_MOESM4_ESM.xlsx-GSE44770-Unnamed_24
Caption: 5. Further, analysis of kinases involved shows CDKs, MAPKs, ERK, DNAPK ATR/ATM, etc. (Supplementary **4**)  Supplementary Information 4
Genes (9): CCNE1 CDK1 CEBPA CREB1 DAXX MAPK1 PML RELA TLE1

Column: 41598_2023_30892_MOESM4_ESM.xlsx-GSE44770-Unnamed_25
Caption: 5. Further, analysis of kinases involved shows CDKs, MAPKs, ERK, DNAPK ATR/ATM, etc. (Supplementary **4**)  Supplementary Information 4
Genes (8): AR CDK1 CEBPB ETS1 GSK3B PRKG1 REST TAF1

Column: 41598_2023_30892_MOESM4_ESM.xlsx-GSE44770-Unnamed_26
Caption: 5. Further, analysis of kinases involved shows CDKs, MAPKs, ERK, DNAPK ATR/ATM, etc. (Supplementary **4**)  Supplementary Information 4
Genes (8): CCND1 CEBPB CREB1 EZH2 HDAC5 MAPK8 RBBP4 TAF1

Column: 41598_2023_30892_MOESM4_ESM.xlsx-GSE44770-Unnamed_27
Caption: 5. Further, analysis of kinases involved shows CDKs, MAPKs, ERK, DNAPK ATR/ATM, etc. (Supplementary **4**)  Supplementary Information 4
Genes (8): CCNE1 CEBPB KAT5 PML RB1 SIRT1 STAT3 VAV1

Column: 41598_2023_30892_MOESM4_ESM.xlsx-GSE44770-Unnamed_28
Caption: 5. Further, analysis of kinases involved shows CDKs, MAPKs, ERK, DNAPK ATR/ATM, etc. (Supplementary **4**)  Supplementary Information 4
Genes (7): MED1 RUNX1 SMAD3 STAT3 STUB1 VAV1 YY1

Column: 41598_2023_30892_MOESM4_ESM.xlsx-GSE44770-Unnamed_29
Caption: 5. Further, analysis of kinases involved shows CDKs, MAPKs, ERK, DNAPK ATR/ATM, etc. (Supplementary **4**)  Supplementary Information 4
Genes (7): GSK3B MAPK1 NFE2L2 SIAH2 SMAD3 WDR77 ZBTB16

Column: 41598_2023_30892_MOESM4_ESM.xlsx-GSE44770-Unnamed_30
Caption: 5. Further, analysis of kinases involved shows CDKs, MAPKs, ERK, DNAPK ATR/ATM, etc. (Supplementary **4**)  Supplementary Information 4
Genes (6): CCND1 GSK3A MAPK1 NCOR2 NFE2L2 VAV1

Column: 41598_2023_30892_MOESM4_ESM.xlsx-GSE44770-Unnamed_31
Caption: 5. Further, analysis of kinases involved shows CDKs, MAPKs, ERK, DNAPK ATR/ATM, etc. (Supplementary **4**)  Supplementary Information 4
Genes (5): CCNE1 MAPK8 NCOR1 SUMO1 SUZ12

Column: 41598_2023_30892_MOESM4_ESM.xlsx-GSE44770-Unnamed_32
Caption: 5. Further, analysis of kinases involved shows CDKs, MAPKs, ERK, DNAPK ATR/ATM, etc. (Supplementary **4**)  Supplementary Information 4
Genes (6): GSK3B MAPK1 PPP1CA RARA SMAD3 USP7

Column: 41598_2023_30892_MOESM4_ESM.xlsx-GSE44770-Unnamed_33
Caption: 5. Further, analysis of kinases involved shows CDKs, MAPKs, ERK, DNAPK ATR/ATM, etc. (Supplementary **4**)  Supplementary Information 4
Genes (5): CCND1 CREB1 MAPK8 TLE1 USP7

Column: 41598_2023_30892_MOESM4_ESM.xlsx-GSE48350-name
Caption: 5. Further, analysis of kinases involved shows CDKs, MAPKs, ERK, DNAPK ATR/ATM, etc. (Supplementary **4**)  Supplementary Information 4
Genes (90): ABL1 AKT1 AKT2 ATM ATR AURKA AURKB BRD2 CAMK4 CCND1 CDK1 CDK2 CDK3 CDK4 CDK5 CDK6 CDK7 CDK8 CDK9 CDKN1B CHEK1 CHUK CSNK1A1 CSNK1E CSNK2A1 CSNK2A2 DYRK2 EGFR EIF2AK2 EPHA8 EPHB3 FOXO3 GSK3A GSK3B HASPIN HIPK2 JAK2 LYN MAP2K1 MAP2K2 MAP2K3 MAP3K20 MAP3K8 MAP4K4 MAPK1 MAPK10 MAPK12 MAPK14 MAPK3 MAPK8 MAPK9 MELK MOK NEK2 PAK1 PAK2 PBK PCNA PIKFYVE PIM1 PLK1 PLK2 PLK3 PRKAA1 PRKAB1 PRKACA PRKCA PRKCB PRKCD PRKCZ PRKD1 PRKDC RAD17 RAF1 RET RPS6KA1 RPS6KA2 RPS6KA3 RPS6KA4 RPS6KA5 SRC STK3 STRADA TGFBR2 TGM2 TLK1 TNK2 TRIM33 VRK1 WRNIP1

Column: 41598_2023_30892_MOESM4_ESM.xlsx-GSE48350-enrichedSubstrates
Caption: 5. Further, analysis of kinases involved shows CDKs, MAPKs, ERK, DNAPK ATR/ATM, etc. (Supplementary **4**)  Supplementary Information 4
Genes (25): ABL1 AKT1 ATF1 ATR BRCA1 CCND1 CDK2 CDK4 CREB1 CSNK2A1 H3C1 HIF1A JUN KAT5 MAPK1 MAPK3 MSH2 MYC NPM1 POU2F1 RB1 RELA SMAD4 SMARCA4 YY1

Column: 41598_2023_30892_MOESM4_ESM.xlsx-GSE48350-Unnamed_5
Caption: 5. Further, analysis of kinases involved shows CDKs, MAPKs, ERK, DNAPK ATR/ATM, etc. (Supplementary **4**)  Supplementary Information 4
Genes (33): ABL1 AKT1 ATM CCNA2 CCND1 CDK2 CREB1 CTBP1 H3C1 H4C1 HDAC2 JUN JUNB KAT5 MAPK1 MAPK3 MECP2 MSH2 MYC NPM1 POU2F1 PPP1CA RB1 RBL2 RELA SKP2 SMAD3 SMAD4 SMARCA4 SP1 TP73 UBTF YY1

Column: 41598_2023_30892_MOESM4_ESM.xlsx-GSE48350-Unnamed_6
Caption: 5. Further, analysis of kinases involved shows CDKs, MAPKs, ERK, DNAPK ATR/ATM, etc. (Supplementary **4**)  Supplementary Information 4
Genes (31): ABL1 AKT1 ATM BRCA1 CCNA2 CCND1 CDKN2A CREB1 CSNK2A1 CTBP1 EZH2 H3C1 HIF1A JUN JUNB KAT5 MAPK1 MAPK3 MAX MSH2 MYC NFE2L2 NPM1 POU2F1 PPP1CA RBL2 RELA SKP2 SMAD3 SP1 TP73

Column: 41598_2023_30892_MOESM4_ESM.xlsx-GSE48350-Unnamed_7
Caption: 5. Further, analysis of kinases involved shows CDKs, MAPKs, ERK, DNAPK ATR/ATM, etc. (Supplementary **4**)  Supplementary Information 4
Genes (29): ABL1 AKT1 ATM CCNA2 CCNE1 CDK4 CDKN2A CREB1 CSNK2A1 CTBP1 EZH2 H3C1 H4C1 HIF1A JUN JUNB MAPK3 MSH2 MYC NFE2L2 NPM1 RELA SKP2 SMARCA4 SP1 SP3 TFAP2A TP73 YY1

Column: 41598_2023_30892_MOESM4_ESM.xlsx-GSE48350-Unnamed_8
Caption: 5. Further, analysis of kinases involved shows CDKs, MAPKs, ERK, DNAPK ATR/ATM, etc. (Supplementary **4**)  Supplementary Information 4
Genes (25): ABL1 ATM ATR CCNA2 CCNE1 CSNK2A1 EZH2 H3C1 JUN JUNB JUND MAPK1 MSH2 NPM1 POU2F1 RBL2 RELA SMAD3 SMAD4 SMARCA4 SP1 SP3 TFAP2A TP73 YY1

Column: 41598_2023_30892_MOESM4_ESM.xlsx-GSE48350-Unnamed_9
Caption: 5. Further, analysis of kinases involved shows CDKs, MAPKs, ERK, DNAPK ATR/ATM, etc. (Supplementary **4**)  Supplementary Information 4
Genes (25): ABL1 BRCA1 CCNA2 CCND1 CDK2 CDK4 CDKN2A EZH2 HIF1A JUN JUND KAT2B MAPK1 MAPK3 MAX MECP2 NFE2L2 POU2F1 SMAD3 SMAD4 SMARCA4 SP1 SP3 TP73 YY1

Column: 41598_2023_30892_MOESM4_ESM.xlsx-GSE48350-Unnamed_10
Caption: 5. Further, analysis of kinases involved shows CDKs, MAPKs, ERK, DNAPK ATR/ATM, etc. (Supplementary **4**)  Supplementary Information 4
Genes (23): ABL1 ATM BRCA1 CCND1 CCNE1 CDK2 CDK4 CDKN2A CREB1 EZH2 JUN JUND MAPK3 MSH2 NFE2L2 RBL2 RCOR1 RELA SMAD3 SP3 TFAP2A TP73 XRCC5

Column: 41598_2023_30892_MOESM4_ESM.xlsx-GSE48350-Unnamed_11
Caption: 5. Further, analysis of kinases involved shows CDKs, MAPKs, ERK, DNAPK ATR/ATM, etc. (Supplementary **4**)  Supplementary Information 4
Genes (20): ATR BRCA1 CCNA2 CCND1 CCNE1 CDK4 CDKN2A CREB1 JUND MAX MSH2 NFE2L2 NPM1 RB1 RELA SMAD3 SMAD4 SP1 TFAP2A XRCC5

Column: 41598_2023_30892_MOESM4_ESM.xlsx-GSE48350-Unnamed_12
Caption: 5. Further, analysis of kinases involved shows CDKs, MAPKs, ERK, DNAPK ATR/ATM, etc. (Supplementary **4**)  Supplementary Information 4
Genes (18): ABL1 ATM CCNA2 CDK4 CDKN2A EZH2 MYC PPP1CA PRMT1 RB1 RELA SMAD3 SMARCA4 SP1 TP73 UBTF USF2 XRCC5

Column: 41598_2023_30892_MOESM4_ESM.xlsx-GSE48350-Unnamed_13
Caption: 5. Further, analysis of kinases involved shows CDKs, MAPKs, ERK, DNAPK ATR/ATM, etc. (Supplementary **4**)  Supplementary Information 4
Genes (16): BRCA1 CCNA2 CDK4 CDKN2A CREB1 HDAC2 JUNB MAPK1 MYC NPM1 PPP1CA RELA SMARCA4 SP1 TP73 UBTF

Column: 41598_2023_30892_MOESM4_ESM.xlsx-GSE48350-Unnamed_14
Caption: 5. Further, analysis of kinases involved shows CDKs, MAPKs, ERK, DNAPK ATR/ATM, etc. (Supplementary **4**)  Supplementary Information 4
Genes (12): ABL1 BRCA1 CCNA2 CDK2 HIF1A JUNB KAT5 NFE2L2 NPM1 RELA SP1 YY1

Column: 41598_2023_30892_MOESM4_ESM.xlsx-GSE48350-Unnamed_15
Caption: 5. Further, analysis of kinases involved shows CDKs, MAPKs, ERK, DNAPK ATR/ATM, etc. (Supplementary **4**)  Supplementary Information 4
Genes (12): BRCA1 CDK2 CDK4 CDKN2A GABPA JUND MAX NPM1 RBL2 RELA SMAD4 SP3

Column: 41598_2023_30892_MOESM4_ESM.xlsx-GSE48350-Unnamed_16
Caption: 5. Further, analysis of kinases involved shows CDKs, MAPKs, ERK, DNAPK ATR/ATM, etc. (Supplementary **4**)  Supplementary Information 4
Genes (12): ABL1 CCNA2 CCND1 CDKN2A CREB1 MAPK1 NPM1 POU2F1 RBL1 SMAD3 SP1 UBTF

Column: 41598_2023_30892_MOESM4_ESM.xlsx-GSE48350-Unnamed_17
Caption: 5. Further, analysis of kinases involved shows CDKs, MAPKs, ERK, DNAPK ATR/ATM, etc. (Supplementary **4**)  Supplementary Information 4
Genes (12): ABL1 ATR CCNA2 CCNE1 CDK2 MAPK1 MAPK3 NFYA PPP1CA RBL2 SP1 UBTF

Column: 41598_2023_30892_MOESM4_ESM.xlsx-GSE48350-Unnamed_18
Caption: 5. Further, analysis of kinases involved shows CDKs, MAPKs, ERK, DNAPK ATR/ATM, etc. (Supplementary **4**)  Supplementary Information 4
Genes (11): CCNA2 CCND1 CDK2 CDK4 CREB1 EED EZH2 RBL1 RBL2 SMAD4 SP3

Column: 41598_2023_30892_MOESM4_ESM.xlsx-GSE48350-Unnamed_19
Caption: 5. Further, analysis of kinases involved shows CDKs, MAPKs, ERK, DNAPK ATR/ATM, etc. (Supplementary **4**)  Supplementary Information 4
Genes (10): CCNE1 CREB1 H3C1 HDAC2 MAPK1 NFE2L2 RB1 RBL1 SMAD3 UBTF

Column: 41598_2023_30892_MOESM4_ESM.xlsx-GSE48350-Unnamed_20
Caption: 5. Further, analysis of kinases involved shows CDKs, MAPKs, ERK, DNAPK ATR/ATM, etc. (Supplementary **4**)  Supplementary Information 4
Genes (12): ABL1 ATM BRCA1 CCNA2 CDKN2A EZH2 MAPK1 MYC RBBP4 RBL2 SKP2 TFAP2A

Column: 41598_2023_30892_MOESM4_ESM.xlsx-GSE48350-Unnamed_21
Caption: 5. Further, analysis of kinases involved shows CDKs, MAPKs, ERK, DNAPK ATR/ATM, etc. (Supplementary **4**)  Supplementary Information 4
Genes (11): CCNA2 CREB1 H3C1 JUNB MAPK1 NPM1 PPP1CA SMAD3 TAF1 UBTF YY1

Column: 41598_2023_30892_MOESM4_ESM.xlsx-GSE48350-Unnamed_22
Caption: 5. Further, analysis of kinases involved shows CDKs, MAPKs, ERK, DNAPK ATR/ATM, etc. (Supplementary **4**)  Supplementary Information 4
Genes (8): BRCA1 CCNA2 CCND1 CREB1 HIF1A NFE2L2 RBL2 TAF1
